Paper: PMC9010679
Source: Rummagene, which extracts columns of genes from supplementary tables. Genes are given as human symbols even where the study used another organism, and not in the table's order.

Column: mmc12.xlsx-Male-Table_S12_Differentially_expressed_gene_DEG_clusters_between_the_chicken_and_human_germ_cells_development
Caption: Supplementary data 12
Genes (56): AK2, ANKRD31, ANXA11, ANXA2, ARL6IP1, ASPM, AURKA, BIRC5, BRCA1, CCNB2, CD9, CDC20, CDCA3, CDCA7, CENPE, CENPF, CENPW, CIRSR, CKAP2, COL9A1, COTL1, CSNK2A2, CSRP2, DBI, DEK, DLGAP5, FAM9A, FBXO5, FST, GTSE1, HELLS, HINT1, HNRNPAB, HSPA5, ID2, ID3, KIF2C, LGALS1, MARCKSL1, NDC80, NUF2, NUSAP1, PLOD1, PTTG1, QPRT, RRM2, S100A11, SMC1B, SPC25, STK31, TACC3, TCF7L2, TEX12, TOP2A, TPX2, UBE2C

Column: mmc12.xlsx-Female-Table_S12_Differentially_expressed_gene_DEG_clusters_between_the_chicken_and_human_germ_cells_development
Caption: Supplementary data 12
Genes (119): ACTB, AKAP1, AKAP12, ALDOC, ANP32E, ASPM, AURKA, BIRC5, BOLA3, BRCA1, BRCA2, BUB1B, C14orf39, C18orf63, CCDC73, CCNB2, CCND2, CDC20, CDC45, CDCA2, CDCA3, CDCA7, CDCA7L, CDK1, CENPC, CENPE, CENPF, CENPW, CKAP2, CKB, CNIH4, CNTRL, COA7, CSRP2, DDX4, DEPDC1, DLGAP5, DMRT1, DNAJC19, DNAJC9, DUT, FBXO5, FDFT1, GCSH, GLCCI1, GPX4, GSTM3, GSTO1, GTSE1, HMGB3, HORMAD1, ID3, IFT25, IGF2BP3, INSIG1, ITGB1, KIF4A, KIT, LDHA, LDHB, LGALS1, LITAF, MAD2L1, MARCKSL1, MGST3, MORN2, NCAPG, NDC80, NHP2, NUF2, NUSAP1, PA2G4, PBDC1, PBK, PKM, PLK1, PRDX1, PSMA7, PTTG1, RAB3B, RAD51AP2, RAD9B, RBM46, REC114, RPL11, RPL22, RRM2, S100A10, SALL4, SAT1, SERPINI1, SLBP, SLK, SMC1B, SNX10, SPATA22, SPC25, SPDYA, SPO11, SRGAP1, STK31, STOM, SYCE3, SYCP1, SYCP2, TEX12, TMEM123, TMSB15A, TMSB4X, TOP2A, TPM3, TPX2, TUBA1A, TXN, UBE2C, UBE2T, UNG, YWHAB, ZMAT1

Column: mmc3.docx-3-Sample_name
Caption: Supplementary data 3
Genes (10): BAG6, C6orf47, CD80, F10, F11, F12, F8, F9, PRB3, WHR1

Column: mmc9.xlsx-Sheet1-Table_S10_Significant_DEGs_identified_between_the_path_1_and_path_2_trajectories_of_the_chicken_female_germ_cells_development
Caption: Supplementary data 9
Genes (312): ABHD14B, ACAD9, ACTB, AGL, AK2, ALDOC, ANAPC10, API5, APLN, ARHGAP17, ARL14EP, ARL5B, ATF4, ATP5ME, ATP5MJ, ATP6V0E2, ATP6V1G1, BHLHE41, BNIP3, C1QBP, CALM2, CCDC122, CCDC174, CD99, CDKN1A, CENPS, CEP162, CETN1, CFL2, CGA, CGRRF1, CHL1, CKB, CLTA, COPE, COX5B, COX6C, CRACD, CSDE1, DAB1, DAZL, DDRGK1, DDX24, DDX27, DDX5, DHFR, DHRS4, DICER1, DLX2, DMRT1, DNAAF19, DNAAF6, DNAJA1, DNAJA4, DNAJC19, DPYSL4, DUSP19, DUSP23, DYNC1H1, EDF1, EEF1A1, EIF2S2, EIF3A, EIF3D, EIF3F, EIF3G, EIF3L, ELOVL1, ENO1, ENOPH1, ENSA, EPCAM, ERP29, ESRP2, ETFRF1, EXD1, FAM162A, FAM174C, FAU, FDFT1, FGF12, FMN1, FUBP1, GAPDH, GCC2, GNLY, GNPDA2, GNPTAB, GRSF1, GTF2A1L, GYG1, H1-10, H1-8, H2AZ1, HAUS2, HDGFL3, HELLS, HERC1, HIP1R, HK3, HMGB1, HNRNPA3, HOMER2, HORMAD1, HSD17B12, HSP90AB1, HSPD1, IFI27L2, IFT20, IGFBP7, JAG2, KCNK2, LAMP5, LARP4, LDHA, LHX8, LMBR1, LRRC71, LYAR, MAD1L1, MAPK8, MCM10, MDH2, MEIG1, MEPCE, MGST3, MICOS13, MND1, MORN2, MPHOSPH10, MRPL12, MRPS21, MT-CO1, MT-CO2, MT-CO3, MT-CYB, MT-ND2, MT-ND3, MT-ND4, MT-ND5, MT-ND6, NAA25, NAA50, NDUFA1, NDUFAF8, NDUFB2, NDUFC2, NEURL1, NMB, NMRK2, NOC2L, NOL10, NOLC1, NPM1, NPM3, NQO1, NRXN1, NT5DC2, NTM, NUCKS1, NUCLEOLIN, NUDT21, OARD1, OTUB1, PARD3B, PBK, PDAP1, PDE6D, PDGFD, PEBP1, PECR, PFN2, PGLS, PHETA1, PIGBOS1, PIN1, PKLR, PNLDC1, POLR2L, PPID, PPIF, PPIG, PPP1R1C, PPP2R5C, PRDX1, PRELID1, PSAP, PSMG4, PTP4A1, PTPN5, QPCT, QPCTL, QPRT, RAB11A, RAB11B, RABGGTB, RAN, RBPMS2, RBX1, RCOR3, REEP1, RGS6, RNLS, RPL12, RPL13, RPL15, RPL17, RPL21, RPL22L1, RPL23, RPL23A, RPL24, RPL26L1, RPL27, RPL29, RPL30, RPL31, RPL32, RPL34, RPL35, RPL35A, RPL36, RPL36AL, RPL37A, RPL38, RPL39L, RPL4, RPL5, RPL7A, RPL8, RPLP1, RPLP2, RPS10, RPS11, RPS12, RPS14, RPS15, RPS17, RPS19, RPS20, RPS21, RPS24, RPS25, RPS26, RPS27A, RPS29, RPS3, RPS3A, RPS4Y1, RPS6, RPS7, RPS8, RPSA2, RSL1D1, RSPH1, RSRP1, SAE1, SDHAF4, SEMA3B, SERPINE2, SERPINI1, SESTD1, SF3B5, SH3PXD2A, SIVA1, SKA2, SLC25A5, SLC25A6, SLC2A12, SMS, SNRPA1, SP9, SPOCK1, SPTLC3, SRI, SS18L2, SSBP1, STK17A, STK26, STOM, SUN1, SVBP, SYCP2L, SYT14, TAX1BP3, TBPL2, TENM3, TEX12, TEX264, TMSB15B, TOLLIP, TOMM6, TOP1, TOPBP1, TPT1, TSLIG3B, TSR3, TTC8, TUBB2B, UBA52, UBB, UBE2D3, UBE2T, UBL5, UQCC5, URM1, VAV3, WAPL, YWHAB, ZAR1L, ZFAND6, ZNF106

Column: mmc8.xlsx-TF_Cluster_Male-Table_S9_Stage-specific_transcription_factors_identified_indicated_in_red_in_the_developmental_stages_of_the_chicken_germ_cells
Caption: Supplementary data 8
Genes (317): ADNP, AFF2, AFF3, AHR, AHRR, ARID1B, ARID3A, ARID3B, ARID4A, ARNT, ARNT2, ATF2, ATF4, BACH1, BATF, BAZ2B, BCL6, BHLHE23, BHLHE40, BMAL1, BMAL2, BNC2, CBFB, CDC5L, CERS6, CLOCK, CREB1, CREB3, CREB3L2, CREM, CSDE1, CTCF, DBX2, DLX1, DLX5, DMRT1, DMRTB1, DNAJC1, DNAJC2, E2F1, E2F3, E2F4, E2F6, E4F1, EBF1, EBF2, EBF3, EGR1, EHF, ELF1, ELF2, EMX2, EOMES, ESRRG, ETS1, ETS2, ETV3, ETV5, ETV6, ETV7, FEZF2, FOS, FOXD1, FOXJ2, FOXK1, FOXK2, FOXM1, FOXN2, FOXN3, FOXN4, FOXO1, FOXP1, FOXP2, GABPA, GATA2, GATA5, GATA6, GATAD1, GLI2, GRHL3, GTF2IRD1, GTF3A, HBP1, HDX, HES4, HES5, HESX1, HINFP, HIVEP1, HIVEP2, HIVEP3, HLF, HMBOX1, HMG20B, HMGA2, HMGB2, HMGB3, HMGXB3, IKZF1, IKZF2, IRF2, IRF4, IRF6, IRF7, IRF8, IRX4, ISL1, JARID2, JDP2, JUN, KAT7, KDM5A, KLF11, KLF12, KLF13, KLF2, KLF5, KLF7, LCORL, LIN28B, LITAF, MAF, MAFA, MAFF, MAFK, MEF2C, MESP1, MGA, MIER2, MLX, MNT, MSX1, MTA1, MTA3, MTF1, MXD1, MXD4, MXI1, MYB, MYBL2, MYCL, MYCN, MYF5, MYF6, MYOD1, MYSM1, MYT1L, NANOG, NCOA1, NCOR2, NFATC2, NFATC3, NFE2L1, NFE2L2, NFIA, NFIB, NFIL3, NFKB1, NFXL1, NFYA, NFYC, NKX6-2, NR0B1, NR1D2, NR2C1, NR2C2, NR2E1, NR2F1, NR3C2, NR4A2, NR5A2, NR6A1, OTP, OTX1, PATZ1, PAWR, PAX6, PBX1, PBX3, PGR, PIAS1, PKNOX1, PLAG1, PLAGL1, POU2F1, PPARD, PPARG, PRDM1, PRDM15, PRDM4, PRDM5, PROX1, PRRX1, RARB, RBPJ, RCOR1, RCOR3, REL, RERE, RFX2, RFX3, RORA, RREB1, RUNX1, SATB1, SATB2, SETDB1, SETDB2, SIX4, SMAD1, SMAD5, SMAD6, SMAD9, SMARCE1, SNAI1, SOX11, SOX13, SOX6, SOX8, SOX9, SREBF1, SSRP1, ST18, STAT1, STAT3, STAT5A, SUB1, TADA2A, TADA2B, TBXT, TCF12, TCF15, TCF3, TCF7, TCF7L2, TEAD1, TEAD4, TEF, TERF2, TFAM, TFAP2A, TFAP2C, TFAP2D, TFAP4, TFCP2L1, TFDP1, TFDP2, TGIF1, THAP1, THAP12, THAP4, THAP5, THRB, TLX3, TOX2, TP63, TP73, TRERF1, TSC22D2, TSC22D4, TSHZ1, TSHZ3, TTF1, TUB, TULP3, TWIST2, VAX1, VEZF1, WDHD1, XBP1, YBX1, YY2, ZBTB11, ZBTB18, ZBTB2, ZBTB21, ZBTB24, ZBTB25, ZBTB34, ZBTB35, ZBTB37, ZBTB41, ZBTB43, ZBTB44, ZBTB46, ZBTB47, ZBTB48, ZBTB49, ZBTB8A, ZEB1, ZFHX3, ZFP92, ZMIZ1, ZNF142, ZNF143, ZNF148, ZNF236, ZNF276, ZNF341, ZNF362, ZNF367, ZNF410, ZNF423, ZNF507, ZNF511, ZNF512, ZNF512B, ZNF516, ZNF521, ZNF618, ZNF639, ZNF652, ZNF654, ZNF711, ZNF76, ZNF770, ZNF827

Column: mmc8.xlsx-TF_Cluster_Female-Table_S9_Stage-specific_transcription_factors_identified_indicated_in_red_in_the_developmental_stages_of_the_chicken_germ_cells
Caption: Supplementary data 8
Genes (305): ADNP, AFF2, AFF3, AHR, AHRR, ARID1B, ARID3A, ARID3B, ARID4A, ARNT, ARNT2, ATF2, ATF4, BACH1, BATF, BAZ2B, BCL6, BHLHE23, BHLHE40, BMAL1, BMAL2, BNC1, BNC2, CBFB, CDC5L, CERS6, CLOCK, CREB1, CREB3, CREB3L2, CREM, CSDE1, CTCF, DBX2, DLX5, DLX6, DMRT1, DMRTB1, DNAJC1, DNAJC2, E2F1, E2F3, E2F4, E2F6, E4F1, EBF1, EBF2, EGR1, ELF1, ELF2, EMX2, EOMES, ESR2, ESRRG, ETS1, ETV3, ETV5, ETV6, ETV7, FEZF2, FLI1, FOS, FOXJ2, FOXK1, FOXK2, FOXM1, FOXN2, FOXN3, FOXN4, FOXO1, FOXP1, FOXP2, GABPA, GATA2, GATA5, GATAD1, GLI2, GLIS1, GRHL3, GTF2IRD1, GTF3A, HBP1, HDX, HES4, HES5, HESX1, HINFP, HIVEP1, HIVEP2, HIVEP3, HLF, HMBOX1, HMG20B, HMGA2, HMGB2, HMGB3, HMGXB3, HOXD4, IKZF1, IKZF2, IRF2, IRF6, IRF7, IRF8, IRX4, JARID2, JDP2, JUN, KAT7, KDM5A, KLF11, KLF12, KLF13, KLF2, KLF5, KLF7, LCORL, LHX2, LHX8, LIN28B, LITAF, MAF, MAFA, MAFF, MAFK, MGA, MIER2, MLX, MNT, MSX1, MTA1, MTA3, MTF1, MXD1, MXD4, MXI1, MYB, MYBL2, MYCL, MYCN, MYF5, MYF6, MYOD1, MYSM1, MYT1, MYT1L, NANOG, NCOA1, NCOR2, NFATC2, NFATC3, NFE2L1, NFE2L2, NFIA, NFIB, NFIL3, NFKB1, NFXL1, NFYA, NFYC, NKX6-2, NR0B1, NR0B2, NR1D2, NR2C1, NR2C2, NR2E1, NR2F2, NR3C2, NR6A1, OTX1, PATZ1, PAWR, PBX1, PBX3, PGR, PIAS1, PKNOX1, PLAG1, PLAGL1, POU2F1, PPARD, PPARG, PRDM1, PRDM15, PRDM5, PROX1, PRRX1, RARB, RAX2, RBPJ, RCOR1, RCOR3, REL, RERE, RFX2, RFX3, RORA, RREB1, SATB1, SATB2, SETDB1, SETDB2, SIX6, SMAD1, SMAD5, SMAD6, SMAD9, SMARCE1, SNAI1, SOX11, SOX13, SOX6, SOX8, SOX9, SREBF1, SSRP1, STAT1, STAT3, STAT5A, SUB1, TADA2A, TADA2B, TBXT, TCF12, TCF15, TCF3, TCF7, TCF7L2, TEAD1, TEAD4, TEF, TERF2, TFAM, TFAP2A, TFAP2C, TFAP4, TFCP2L1, TFDP1, TFDP2, TGIF1, THAP12, THAP4, THAP5, TOX2, TP63, TP73, TRERF1, TSC22D2, TSC22D4, TSHZ1, TSHZ3, TTF1, TUB, TULP3, VAX1, VEZF1, WDHD1, XBP1, YBX1, YY2, ZBTB11, ZBTB18, ZBTB2, ZBTB21, ZBTB24, ZBTB25, ZBTB34, ZBTB35, ZBTB37, ZBTB41, ZBTB43, ZBTB44, ZBTB46, ZBTB48, ZBTB49, ZBTB6, ZBTB8A, ZEB1, ZFHX3, ZFP92, ZMIZ1, ZNF142, ZNF143, ZNF148, ZNF236, ZNF276, ZNF341, ZNF362, ZNF410, ZNF423, ZNF507, ZNF511, ZNF512, ZNF512B, ZNF516, ZNF521, ZNF618, ZNF639, ZNF652, ZNF654, ZNF711, ZNF76, ZNF770, ZNF827
